Paper: PMC11335993
Gene lists read by software from the paper's tables and supplementary files (Rummagene). Names were converted to human gene symbols, whatever the organism studied; row order is not kept.

Column: 11357_2024_1169_MOESM2_ESM.xlsx-Supplementary_Table_6-Unnamed_1
Genes (239): RO60 RPL30 ACADVL HSDL2 RPL4 RPL9 EEF1A2 NDUFS1 KIF5A SERBP1 GAPDHS TINAG ATP6V1A RPLP0 CCT4 RPS27 EEF1G CNN2 IDH3A P4HB COPS3 RPL14 PDCD6IP G3BP2 HSPB6 IARS1 CCT6B ARCN1 UGP2 MMUT H2BW2 UBA6 RPL3 RPS10 SUCLA2 DDX39A PSMC4 LPO CLTCL1 RPL18A RPL23 ATAD3B MYL10 DLST PC DDX50 DARS1 LARS1 MCM6 CAP2 RPS3A LGALS8 LMNB2 SPTBN5 UQCRC2 NDUFS3 H4C8 USP14 MYO5C RPS5 RPS17 RPL32 SDHA NOP58 IDH3B RPL24 EPRS1 GCN1 ACSL1 PSMD2 PSMC5 IMMT PPP2R1A RPS9 EIF3A RPS18 DDX6 SLC25A3 PKM RPL19 EIF2S3 ATP5PB RPS28 RPL27 CSNK1A1 MCM2 YBX2 ATP2B4 PSMD1 ANK1 CCT3 ABCF2 ACTB DDX4 RPS14 HSPA9 ATP6V1E1 HDLBP DLAT RPS2 NDUFA10 RPL12 RPA1 ATP5PD GLUD1 EIF4G3 COL19A1 ATP6V1H RPS11 ACAT1 COX4I2 EPS8L1 SHMT1 RPL5 NAP1L3 RPS19 KYNU SDHB RPL17-C18orf32 VCL HADHA MAT1A ATP1A2 ATP5F1D RPS15A CLUH RPS8 TOP2B GFPT2 ACO1 HSP90AA1 VARS2 PCK2 RPL23A ATP5F1C EIF3G PSMC3 CCT7 FNDC3B SLC25A5 COPA ATP6V1B1 ETF1 RPL18 TUBA1B UQCRC1 HSPA8 CSNK2A2 UQCRFS1 RPSA NDUFA9 RPS7 LAMA3 KARS1 ATP5PO RPS15 DDX60 VDAC3 ALDH6A1 LSM14B ATP5F1A TUFM PABPC1 EIF5AL1 RPS13 PSMC1 PSMD11 PHB2 PURB RPS24 CKAP5 DSP RPL7L1 HSPD1 VCP FBL EIF3B RPS3 ATP5F1B DBT EZR RPL10A NDUFB9 VPS13C RPL6 RPN1 CCT5 OLA1 PHB1 STOML3 MCM4 RPL13A RPL8 BACE2 NARS1 RPS20 RPL7A MCM7 RPS12 LMNB1 YWHAH DNM1L OBSL1 CROCC NPTN ITGB7 PSMD12 NOP56 NDUFA5 RHOA CCT8 PSMD3 SND1 RPL35A RPL10 RACK1 AHCY EIF4A2 RPLP1 HADHB PYGM RARS1 RPS4Y1 NUCLEOLIN PRDX1 SPAG6 NTN4 SCP2D1 COPG2 RPL22 HNRNPR EHD3 PSMC2 EIF3C CS PFN4 EFTUD2 AKR1B1 RPS16

Column: 11357_2024_1169_MOESM2_ESM.xlsx-Supplementary_Table_7-Unnamed_1
Genes (29): NDUFA9 SLC25A5 CSNK1A1 SDHB NDUFB9 KIF5A UQCRFS1 NDUFA10 VDAC3 PSMD2 PSMC2 UQCRC1 PSMC4 PSMC5 NDUFA5 PSMC1 CSNK2A2 COX4I2 NDUFS3 PSMD1 PSMD12 UQCRC2 PSMD11 SDHA HSPA8 PSMD3 NDUFS1 TUBA1B PSMC3
